Gene lists read by software from the paper's tables and supplementary files (Rummagene). Names were converted to human gene symbols, whatever the organism studied; row order is not kept.

Genes (5): ATXN1, ATXN3, FGF14, KCNC3, SPTBN2
Column: TJP-594-4661.nxml--SCA_subtype
Caption: found in in vitro electrophysiological recordings to be altered in various SCA models (Table **3**)  Common Purkinje cell intrinsic activity defects in models of SCASCA1SCA2SCA3SCA5SCA13SCA27

Genes (12): AFG3L2, CCDC88C, EEF2, FGF14, ITPR1, KCNC3, KCND3, PDYN, PRKCG, SPTBN2, TGM6, TTBK2
Column: TJP-594-4661.nxml--Gene
Caption: found in in vitro electrophysiological recordings to be altered in various SCA models (Table **3**)  Common Purkinje cell intrinsic activity defects in models of SCASCA1SCA2SCA3SCA5SCA13SCA27

Paper: PMC4983618
